Paper: PMC4523020
Gene lists read by software from the paper's tables and supplementary files (Rummagene). Names were converted to human gene symbols, whatever the organism studied; row order is not kept.

Column: 12864_2014_Article_7080.pdf-2-Symbol
Genes (23): MYH1, CASQ1, COX5A, UQCRFS1, PDHB, MYL2, FABP3, ATP5F1B, CKM, PYGM, ACTA1, AKR1B1, NDUFS2, DLD, SRL, TNNT3, ANXA7, MYOZ1, MYL1, ACO2, GPD1L, GPD1, TPI1

Column: 12864_2014_Article_7080.pdf-3-HSPB1
Genes (12): FGG, HSPA1A, TUFM, APOBEC2, HSPA9, PSMB4, NT5C3A, HSPB1, GATD3, CA2, SELENBP1, RAD23A

Column: 12864_2014_Article_7080.pdf-4-Symbol
Genes (17): ANXA1, PRDX3, PYGM, FABP4, FH, FHL3, CKM, ENO3, VCL, TTN, PGM1, ANXA5, GSTO1, CAT, LDHB, PRKAR1A, ANKRD2

Column: 12864_2014_Article_7080.pdf-5-PARK7
Genes (18): CA3, ALDH2, CRYAB, ALDH4A1, CA2, APOA1, HSPB1, PDIA3, UBA1, VCP, SELENBP1, SERPINC1, HSPB6, TTR, PEPD, GC, AKR1A1, TF
